Source: Rummagene, which extracts columns of genes from supplementary tables. Genes are given as human symbols even where the study used another organism, and not in the table's order.

Genes (10): PTCH1, ADAMTS1, RPS18, GLI3, ADAMTS4, MMP13, TIMP3, GLI2, MMP3, ADAMTS5
Column: fj.201800334.nxml--Gene
Caption: CA, USA using the ΔΔCt method using 18S as a normalizing gene. TaqMan assays (**Table 1**)  TaqMan probes used for quantitative RT-PCRRPS18ADAMTS1ADAMTS4ADAMTS5MMP3MMP13TIMP3GLI2GLI3PTCH1

Paper: PMC6219823
